Gene lists read by software from the paper's tables and supplementary files (Rummagene). Names were converted to human gene symbols, whatever the organism studied; row order is not kept.

Genes (20): ADIPOQ, CCL19, CCL2, CCL20, CCL5, CCL7, CEBPA, CX3CL1, CXCL1, CXCL10, CXCL2, CXCL5, CXCL8, FABP4, IL6, IRS1, PLIN1, RXRA, SLC2A4, TNF
Column: pone.0066515.s002.doc-0-Gene_Symbol
Caption: expression assays (Applied Biosystems) used for qPCR determination of gene expression are displayed in **Table S1**  Sequence of the primers and references of the TaqMan® Gene Expression Assays used for qPCR. (DOC)  Click here for additional data file

Genes (13): ADIPOQ, CCL19, CCL2, CCL5, CX3CL1, CXCL2, CXCL5, IL6, IRS1, PLIN1, PPARG, RXRA, SLC2A4
Column: pone.0066515.s003.doc-0-Gene_name
Caption: RNA was extracted for gene expression analysis using microarrays. Results were validated by qPCR (**table S2**)  qPCR validation of microarray data. (DOC)  Click here for additional data file

Genes (30): CCL1, CCL13, CCL17, CCL19, CCL2, CCL20, CCL25, CCL28, CCL5, CCL7, CCL8, CCR1, CCR7, CCRL2, CMKLR1, CX3CL1, CXCL1, CXCL10, CXCL11, CXCL12, CXCL13, CXCL14, CXCL16, CXCL2, CXCL3, CXCL5, CXCL6, CXCL8, CXCL9, CXCR2
Column: pone.0066515.pdf-0-Unnamed_0

Paper: PMC3688928
